Paper: PMC11449907 (part 1 of 2)
Source: Rummagene, which extracts columns of genes from supplementary tables. Genes are given as human symbols even where the study used another organism, and not in the table's order.

Column: 41698_2024_708_MOESM3_ESM.xlsx-S2a-Supplementary_Data_2a_Differential_expression_analysis_result_with_statistical_significance_between_PDAC_and_benign_pancreatic_tissue
Genes (1238): HSPH1, PLXDC2, SORBS3, RPL18A, LMCD1, CYBRD1, FASTKD4, TMED3, CPA1, P3H1, RPS27, AKR7A3, TMED6, RPL5, MRPL22, ALG5, ANP32E, S100A16, BCS1L, CHID1, DDX21, TMCO1, CYP20A1, OGA, PLGRKT, CLEC11A, ITGA2, ARFGAP3, LXN, TCEA3, PSPH, MPI, MLYCD, CKAP5, RTN4, IKBIP, SERPINH1, LMAN1, CRTAP, MMP14, COLGALT1, SND1, AHSG, SEC23A, TOMM40, VPS25, FKBP2, NRCAM, NAPRT, SFXN2, PYCARD, SDHC, STXBP2, ITGA6, STX7, UBA2, PSMB6, NDUFB11, SDCBP, CTPS1, COL6A1, PARP9, GMDS, RAB27B, MGAT2, HEXA, ITGAV, MPRIP, TIMM9, ZYX, PLS3, PNLIPRP1, SH3KBP1, EIF2B2, HMGCS2, ARPC2, LTBP2, RPS9, PEA15, ACADS, P4HB, MLEC, NSUN2, COL3A1, GBP2, SMARCA5, PGM1, ZNF622, RPL30, RALA, S100P, OS9, PPA2, DDX46, MCCC1, PRTN3, STAU1, SRPRB, ABR, CPE, PHYHD1, FASN, BAIAP2, MACROH2A2, ACAT1, CARS1, CTSC, UAP1, ABHD10, PPAT, HS1BP3, ALDH7A1, AGR3, SWAP70, RPL18, ACSL5, UBXN4, RPL28, C8A, VWA8, PLSCR1, IGFBP7, NDUFS8, DTYMK, MCM7, WDR1, NUP85, PABPC4, TPST2, NDUFB7, DPT, C1S, FAM162A, DPYD, RCN3, NARS1, PSMB10, SART1, ANK1, CAPN2, PFAS, ARPC1B, AEBP1, CPNE1, GPNMB, MFAP2, SLC25A4, AHNAK2, MRPL19, UTRN, DAG1, DMBT1, CCDC90B, SCLY, AQP1, CYP7B1, SEC61A1, LTBP1, RUSF1, CHORDC1, PIGR, HK3, TSTD1, PCCA, APOD, RPL27, CD109, EIF2AK2, MAN2B1, SRP68, ANPEP, VARS1, TNFAIP2, ITGB4, ECM1, TEX10, RPL29, TP53BP1, HEBP1, RCN2, TMEM126A, SH3BP1, CMPK2, PPP3CA, RELA, PRKCD, KIAA1217, PLAUR, RPL3L, HINT2, NNMT, ALCAM, NDUFS5, LGALS3, RPL15, AOX1, TNFAIP8, ORM2, CDH13, PKP3, FLAD1, PALLD, TAGLN, GGH, VPS37B, DDAH1, EIF5B, FAHD2A, PRSS3, UFC1, SERPINA6, TOM1, CD55, SIDT2, ENO1, CSK, CYBB, CD163, SRP19, GNAQ, SLC2A1, AGT, ALOX5AP, DHX29, CTH, NFKB1, LSM8, TUBB6, CHDH, SSR4, LGALS3BP, HID1, FH, SERPINA1, HTRA1, COTL1, GET3, SLC33A1, IFI30, F2, SMPDL3B, UFSP2, CEACAM1, NAP1L1, RAB35, AIF1, PDGFRB, C1R, ALG2, PFKP, FLNC, ACSM3, EPS8L1, CNBP, SF3B6, H3C1, PRAF2, ANXA10, RPL8, VPS33A, MNDA, CLYBL, TPD52, DLD, MKRN2, GCAT, RAB11FIP1, SYNPO2, ELOB, APOL2, NOL3, LPCAT2, TMT1A, CES1, RPN1, TIMM10, AHSA1, NUP160, SERPINB9, G6PD, FABP3, EVPL, RBBP7, DDOST, GMPPA, BCAP31, APOA1, LMF1, PYGB, PDXP, TPD52L1, GPX2, YWHAZ, HAAO, RPL21, MMAB, TXNRD2, IGFBP2, RBP1, RPL38, CTSS, CALD1, RPS20, CES2, GNA13, SERPINC1, MEMO1, CTSZ, RPL22, IQGAP2, VASP, ALAD, TARS1, MCM4, CTRC, LMF2, NHLRC2, ERO1A, BAG3, NOLC1, KDM1A, CSRP2, UFL1, ACADSB, ITIH3, GSN, LAMTOR2, MIA3, UBA7, BASP1, ITGA2B, RPL14, SLC25A22, MON2, CHMP1A, SPCS3, NUP98, MPO, MAT1A, GIPC1, MVP, ENAH, AGR2, XPNPEP1, RPS3, EFEMP1, C2, MRC2, HGD, COL6A2, SAE1, RDH11, LGALS2, SLC39A14, LLGL2, CAMK1D, CAPN5, ATOX1, HDDC3, S100A8, EPCAM, CAMP, STAT6, DHX36, UBA5, PARP4, SPTB, NUDT4, RPS13, RPS17, ATP2B1, SNX27, KRT18, RPRD1B, EEF1G, SFXN3, LUM, HSDL2, NQO2, TFAM, TWF2, QDPR, BST1, S100A10, VILL, LIPA, SERPINA4, DMD, HADH, DBT, GDA, APOC1, GUSB, BID, FNDC3A, TXNRD1, CIRBP, LRPAP1, MXRA5, SEC63, BDH1, VIL1, GPHN, TSG101, LARS1, RPL22L1, ALDH1L2, BHLHA15, ANXA3, SERPINF2, CTHRC1, EPPK1, COPS7A, CTSE, CHD4, RPS18, AIFM1, HTRA3, MRPL3, RAB23, BCAT2, ADH1C, GFPT1, FUNDC2, GNPNAT1, RPN2, IGF2R, IL4I1, CLIC1, ELMOD2, TCERG1, GGACT, ITPA, SPR, FBLN5, MCCC2, FDPS, ACTN4, PPP1R1B, COX5A, PTGFRN, COL14A1, LRBA, TBL1XR1, PRRC1, LIMS1, CRYZ, CTRB2, CASP1, ATP5ME, MAPK14, ASPH, PARP1, PDLIM2, LMO7, FAP, SERPINB6, LDHB, APOB, CD14, COPS3, KRT19, UNC93B1, HYOU1, IGF2BP2, MYH9, DCN, ACADL, GOSR2, REEP6, LBP, CRIP1, PRG2, ARFGEF1, MAPK9, RCC2, APOA2, PYGL, BPHL, GCSH, UFM1, CRAT, AHCYL1, DHTKD1, EEF1B2, TFRC, EEF2, SMS, SEC16A, CSTB, ISOC1, CTRB1, GOLPH3L, GLS, HSD17B12, DGKA, DUSP23, PEX11B, CHCHD6, CRELD2, ACAD8, CLIC3, ADPGK, GOSR1, ARPC5, TF, CFHR1, CBR4, RPS8, TECR, HK1, ASMTL, RPLP2, LARP1, DDX42, PPP4R1, LEMD2, EML3, LAMTOR1, TBL2, KLC4, CYB5A, GCDH, PGRMC2, AGA, PLCB3, COX7A2, RPS21, FLII, ITGAM, CRABP2, HCLS1, CPA2, AQP12B, BCKDHB, TAPBP, PGM2L1, NDRG2, LIG3, FTH1, MSRA, GATD3, S100A14, SERPING1, ETFDH, YWHAH, PDIA5, PFN1, RPL9, RPS11, STOM, C1QB, CNOT12, RPLP1, ISYNA1, SKIC3, TMEM214, MOGS, SLC39A7, NDUFB9, TAP1, COL5A2, LMOD1, C4BPA, RPL4, SCGN, C1QA, ARPC3, MACF1, C8B, NIPSNAP2, CLPS, JPT1, C4B, MYL9, TIMM13, NDUFA13, ISLR, ENTPD1, COL1A2, TGFB1I1, PLD3, RPL32, HMOX1, PES1, RPS29, RPL36, RPL37A, CBX3, AMY2B, GLOD4, RAB8B, KCNAB2, S100A2, ENOPH1, GPD1L, SEPTIN9, CACYBP, SFN, GATM, UBE2O, AP2A1, ARHGDIB, IFI16, C9, HIBCH, TUBB3, C6, SERPINB5, SLK, EEF1A2, RRBP1, FGA, MTMR12, AIP, SLC43A1, BOLA2, SERPINF1, GBP1, TMX3, DIABLO, SEC23B, RRAS, RPS16, ITGB1, ENO2, PCK2, PXN, SDCBP2, H3C15, AKR1B10, PITHD1, GPX1, SOD3, NCBP1, GPT2, EHHADH, RPS3A, FABP4, CAVIN1, IMPA2, PRP4K, SARS2, NUDT9, PGLYRP2, SPARC, BCKDK, IVD, NOMO1, SRP14, PDIA6, TIMP1, ALDOC, SIAE, CTSG, PCCB, MUC5AC, HDDC2, SLC1A4, CPT2, MMP9, OSBPL1A, NAE1, NDUFB6, PDLIM4, RPL31, TM9SF2, WDR18, RPS15, MYO1E, WDFY1, ISG15, MANF, MAOA, LTBP4, COL5A1, AKAP12, MFAP5, FMOD, TJP2, TP53I3, B2M, STARD10, NUBPL, CYP2S1, TGFBI, DYNLT1, DNAJC11, MSLN, TATDN1, RACK1, HSD17B8, C8G, ITPR2, DPM3, NDUFA12, NCF2, FUCA1, OGFR, LGALS1, TMED4, CCDC47, PRXL2A, UNC13D, ESYT2, PARVA, SERPIND1, BAIAP2L1, NQO1, PLIN3, TIMCC, GPRC5A, OSTF1, PPP2R1B, RPS4X, RAC2, COG5, UBQLN2, MYL6, FLOT1, ACAD9, FARSB, MUC1, SLC75A1, RAD23A, RANGAP1, RPS7, ADSS2, NENF, C1QC, ERP27, THY1, LAMA3, NDUFS6, SLC38A5, GSTM2, BCAT1, PAWR, ALDH4A1, FCGBP, TNS1, ASPN, PSMB9, NECAP2, TMED5, INPP4B, S100A6, LGALS9, SH3PXD2B, ITGB2, ALG1, LRRFIP1, CUZD1, DPP4, SEC24D, DNAJC13, MRPL46, SCFD1, MZB1, AK4, PTRH2, PSAT1, FBXO2, PNLIPRP2, ETHE1, PGM3, EMILIN1, EPX, DCTPP1, HDLBP, ARMCX3, PTPN11, RPL11, OAT, CYGB, ATP5PF, ICAM1, KCTD14, PDLIM7, NFIC, CORO1A, FBN1, NDUFS4, KYNU, PLG, COBLL1, TSLIG3C, GOLT1B, OCIAD2, VTN, IL1RN, ARHGEF10L, SPON1, PDIA2, PRKG1, CNN2, VPS26B, RIDA, CPA5, ARHGEF2, ITGA5, PLEKHO2, ALDH6A1, TRAM1, CA4, CEACAM5, SORBS2, PDXDC1, NEXN, TSFM, TPP1, RAB3D, MYLK, SEPTIN10, PSMB5, HPX, IGK, NEK7, MAT2A, AHNAK, ACOX3, NOP2, F13A1, SGSH, DPEP1, RPL10, REG1A, DBN1, PHGDH, COASY, NPC2, MAN2A1, THBS2, C5, RPL34, ARHGEF1, PLOD2, SEC61B, LAMB3, PLBD1, PRRC2C, GSTZ1, LSP1, LSR, NCLN, CELA3B, LPCAT3, CD99, SRPRA, LYZ, HOGA1, TBXAS1, ANK3, AARS1, PBXIP1, PTPN12, ACOT13, ATG7, CAST, COPG2, REEP5, PTPRC, PLEC, ALDH5A1, EHD1, F12, POSTN, APOH, S100A12, MTA2, RPL10A, ACAA2, UBTF, MMUT, CFTR, RPS5, INS, ANXA4, AUH, RBMXL1, PPL, CYBC1, PTPN1, ALOX5, LGMN, COMTD1, PTK7, GALE, ACSF3, IGF2BP3, STAT5B, NASP, ACOT7, RPL23, LAMA2, YARS1, KPNA3, LRG1, RNASET2, AGPS, PICALM, SLC3A2, NIT1, MCEE, RPL35A, SCPEP1, RAB31, ITIH2, FSCN1, AZU1, DBR1, NUDCD1, IFI35, HYI, HSPA13, SNRPF, FHL3, STX12, RNF213, SHTN1, DNAJB11, S100A9, A2M, IDH2, SERPINA3, NBAS, HAGH, LAMA5, SRP54, MYDGF, BKGD, RPS19, HLA-A, DNPH1, MMS19, ALG9, RPS24, COL1A1, CRIP2, RPS14, NSDHL, SLC16A3, UGGT1, CPVL, PXDN, POLDIP2, VPS28, CISD2, TMLHE, SARDH, ACO2, FYCO1, TPT1, SEPHS2, LAMC2, PPP1R12A, CYP27A1, KNG1, SPRYD4, ECHDC1, CAVIN3, PDLIM3, OSBPL3, RDX, TMEM43, PREB, EIF1AX, RPL6, CLUH, HBS1L, INF2, PLPBP, MACROD1, HSPBP1, MCU, COL12A1, KANK2, CDC42BPB, DPM1, NME1, ERH, SUSD2, FAU, RPL35, PRPSAP2, PMM2, TCIRG1, PLS1, SF3B4, PAPSS2, ACTR3, CDK5RAP3, FLNB, PROS1, H1-2, PLVAP, ERAP2, EPRS1, ACADVL, ITIH1, ATP2A3, RARRES2, RIC8A, KPNA4, DHRS7B, LRP1, TUBB, FCSK, ALDH9A1, CLDN3, ECHDC3, COXFA4, NCEH1, PDE12, PTPN6, MMP2, TLN2, TMEM97, CPOX, OAS2, UBE2Z, DAD1, CD5L, SUCLA2, CARM1, NES, CTSH, SUMO1, NDUFV3, MCFD2, ARPC5L, TMED9, SLC25A20, RAB25, LACTB, TMEM41B, SVIL, PPP2R5D, MAP1S, MYH10, PPM1G, PFKM, P4HA1, SSR1, NDUFB1, CORO2A, PON1, CYB561, RPS28, ALDH18A1, TACSTD2, CAPS, ASNS, RPA2, IDE, RAE1, IBA57, ARHGAP18, KLK1, MYOF, CFI, SSR3, ITGA3, CROCC, RPL13, S100A4, NDUFB3, CNN3, GPX3, HM13, ITGA1, GRB2, MYH14, HS2ST1, DIAPH1, DPYSL3, STAT1, FKBP11, SYCN, RPS12, MESD, APOE, ENPP1, GMPPB, RPL7, SURF4, SDR39U1, UBE2I, OAS3, IGL, ITPR3, TPM4, RPS23, PNLIP, NDUFV2, RPL19, RPA3, CFB, RPS25, LDHD, PLA2G1B, DSG2, SUOX, TMED10, NDUFB4, HLA-DPA1, GCLC, HMGA1, TRIM47, MGLL, DPAGT1, CTSB, MFGE8, FERMT3, FBLIM1, EPS8, ACSF2, DDRGK1, TBC1D15, TAX1BP3, TLN1, SNTB1, CALB2, ALDH1L1, ABRAXAS2, ACTR2, GPC6, SEC24A, PPP1R13L, COMP, ITGB6, MTARC2, TAGLN2, SUCLG1, GSTT1, EIF2B1, OLFM4, TMEM119, MISP, DNAJC3, CHGB, SACK1H, EPHX2, SRM, DDX60, SFRP2, CP, SPINK1, PRKCI, SLC16A10, CD276, GCG, PRPS2, FIP1L1, TRIM29, KIF13B, EPHX1, TOP1, FN3K, RPS6, LRRC59, CANX, MRPL18, HRG, APPL1, TBC1D24, PLOD1, FHIT, SPCS2, BPI, ARHGAP1, JUP, SEC61G, KBTBD11, PON2, SPCS1, MX1, ARFGEF2, RPS10, SYNE1, GOLIM4, UBE2L6, ESRP1, SRPK1, PHF5A, NDUFA7, TUBGCP6, ABAT, SEL1L, RPL23A, EIF2B5, FBLN1, SHMT1, CPB1, NDUFB10, SYTL1, NT5E, ERO1B, GALNT3, L2HGDH, PCOLCE, HTATIP2, FOCAD, EIF2A, LANCL2, PDCD4, ANXA1, NNT, CEL, LPP, ITGB5, GGT5, TMX4, CAVIN2, H6PD, THNSL1, EIF2B3, PTER, GAPVD1, GSTM3, GIPC2, EPS8L2, OLFML3, NDUFS2, DNM1L, SERPINI2, MAL2, C1orf116, RIGI, SLC25A24, NUCB1, CAP1, KRTCAP2, LMAN2, PIK3AP1, CPPED1, PC, BGN

Column: 41698_2024_708_MOESM3_ESM.xlsx-S2b-Supplementary_Data_2b_Differential_expression_analysis_result_with_statistical_significance_between_ACC_and_benign_pancreatic_tissue
Genes (1091): CPSF1, NDUFA6, RNF20, LARS2, SLC39A7, ADSS2, CUL4A, GPT2, ITPR3, RIGI, NDUFB6, NAA25, PBX1, AMY2B, RPN2, POLR2C, TBC1D24, C9, CPSF6, MYL9, CFTR, AKAP12, MAP2, GIPC1, PPIF, OSBPL2, DSG1, HAX1, CTSZ, RPRD1B, TGFB1I1, RPS13, FHL3, TOMM70, LMO7, DTYMK, CSTF2, CPA1, OSTF1, CHD4, MOGS, HCFC1, CD99, NOMO1, PNLIPRP1, STAT5B, OCRL, DEPTOR, POLR2E, ENPP1, AK4, PELP1, ELMOD2, MRPS30, KPNA3, SERPINF2, MSH2, TM9SF1, PDCD6, PPP3CA, CUZD1, TUBGCP6, TSG101, MYH10, HAGH, GBP1, CTRB2, CNOT12, CRABP2, GTF3C5, LSM7, CTSS, PSIP1, EEA1, LCMT1, GADD45GIP1, CHORDC1, HSPH1, TIA1, FAU, PHYHIPL, CALML5, SEC61G, RAB11FIP1, HDAC2, IGFBP7, ALG5, NNMT, EPM2AIP1, TMEM214, DDI2, GIPC2, LDHD, PPM1A, NECAP2, MRPS10, LARP1B, NCDN, ME2, CARM1, NEDD8-MDP1, CTHRC1, PPM1G, KCTD14, RAN, PLEKHO2, ANP32E, GRSF1, IRF2BP2, REEP5, CHID1, FBLIM1, UBAP2L, MEST, WBP11, PGM3, SNRPD3, TUBB3, CLIP2, ARPC5, GSTP1, PSMB10, MYOF, SON, GCG, RAD21, DTNA, CNRIP1, THBS2, ANP32A, ITGA2, ARMC1, PRKAR2B, VASP, QNG1, F8A1, VPS37B, NES, SRSF7, MRC2, SFXN2, ZNF326, ANXA3, HAAO, EXOSC2, DIABLO, SHMT1, TBC1D9B, ELP3, DPAGT1, QTRT2, SRRT, NUP107, ZC3HAV1, ETFDH, SYK, SNX1, MCU, PLBD2, XPO5, AGRN, PODXL, MMS19, RPL6, DHX30, HMGCS2, CREB1, HNRNPH2, DARS2, IFI30, DHX36, UTRN, TCIRG1, TOP2B, HDLBP, VPS28, ACADL, ARFGEF1, SEPTIN9, HDDC2, C8A, HDDC3, ZYX, CLU, CD163, NUP210, PGLYRP2, PRTN3, P4HB, JPT1, ARHGDIB, MRPL21, YTHDC2, SWAP70, PGAM5, CLPB, AP1G2, DNAJB1, H3-4, PNLIP, EFEMP1, ERGIC3, GBA1, NSUN7, ANPEP, PLP2, IFITM3, RCC2, RBBP7, HRG, PFKP, CDK5RAP3, MDH1, NEK7, MTOR, F2, TMEM41B, PABPN1, PIP4K2C, SCO1, PHYHD1, ESYT2, SNAPIN, MTPAP, HEXIM1, SEC61A1, SNRPD2, PIN1, TUBB, DCD, IGFBP2, TIMP1, COL12A1, RHOT2, TINAGL1, EDC4, ADPGK, SNRPB2, PTK7, KIF2A, PPP1R1B, HEXA, ABCB10, SIAE, ARFGAP2, RNF213, NUP35, AHNAK2, NELFB, XTBD1, CPNE1, LGALS2, GNB4, PPIL3, ELOB, SNTB2, CHAMP1, PDLIM7, ORM2, PLVAP, AARS1, SNRPD1, INF2, IMPA2, HBS1L, MRPL37, SMARCA5, APOL2, ITGAV, POLR2A, PGRMC1, CMA1, OVCA2, UBXN7, PAWR, MYEF2, VDAC1, ALG9, G6PD, TBXAS1, MCAT, ALDOB, HNRNPA0, POGLUT1, DBT, FBP1, SRP19, ENAH, P3H1, HPX, CHMP1A, LRRC59, GMPPA, GCLC, CTBP2, GDAP1, BROX, ABCD1, DUSP23, RPL3L, ATXN10, CPA5, MRPS2, ME1, GMPS, IGF2R, DYNLT3, PAIP1, SPCS2, CYP27A1, FLRT2, CSTF3, PXN, MFN2, PNLIPRP2, PHIP, TCERG1, MRPL45, CYB561, PBRM1, SERPINF1, COMTD1, RBM26, AHCYL1, SMPDL3B, CD63, SRM, DIAPH1, BAG2, COMP, RUSF1, LZTFL1, ALG11, PSPC1, FASN, CPVL, LSM14B, VILL, DUT, CARS1, BRCC3, CBX3, HIP1R, FOXRED1, RAC2, NARS2, NAPRT, RCN3, OAS3, SERPINH1, SLITRK5, GEMIN5, CA12, BKGD, TOMM40, AAMDC, SRP54, C4BPA, ANXA7, ACAT1, MRPL14, SFXN1, PLXNA2, ZC3H15, DFFA, MAP2K4, SERPINI2, DDX42, NDUFA7, SPCS3, ARMCX1, HEXB, GTF2I, SEC22B, SF3A2, TXNDC12, ITPR2, TIMM8A, LETM1, IMPACT, CADM1, NCBP1, HLA-C, RCN2, H3C15, FKBP2, SFXN3, PLGRKT, TTC1, PLRG1, HNRNPC, MRPL18, ATP2B1, GATAD2B, MSI1, LSR, GTF2F1, SYCN, CSTF1, TAP1, SURF1, HYI, PCK2, USP39, STMN1, SEC61B, GSK3B, PPP4R2, GET3, PIN4, TRMT1L, NLN, UBA2, EPS8, MRPL49, BCAT1, MUC1, TNPO3, SCPEP1, NLE1, DPEP1, RARRES2, SEPTIN10, THOP1, SCD5, CYB5A, RAE1, UBQLN4, TCEA3, SORBS2, DNASE2, CPA2, NUP160, MTA2, RPA1, STX7, SRSF9, SDCBP, C1QC, SLC38A5, BASP1, PDIA6, PRRC2A, UNC119B, ATPAF1, PLD3, CPOX, MRPS6, TMEM167A, RABGGTA, MRPL15, ACOX3, KIAA1217, FEN1, CFHR1, NDUFAF4, TFCP2, KIF1A, LAMA2, PTPN6, AOX1, CTSH, COX7A2, MGST2, ALDH1L2, LAMTOR2, PARP9, LYZ, ELAVL1, ELAC2, SLC1A5, PRP4K, PON2, AGPAT1, RPL22L1, RAB31, ALDH6A1, DPYSL3, PLG, USP47, XPOT, SOD3, ENY2, CDH13, TIPRL, MRPS16, AQP1, TAPBP, TECR, TAF15, CCDC50, PROS1, H3C1, BHLHA15, MAOA, POFUT1, PLA2G1B, TXNRD1, S100A16, LGALS9, CES1, FSCN1, ATP5PF, SLC1A4, MCEE, PABPC4, AHSA1, MRPL1, NAA50, APPL2, DCTD, MRPL2, BCAP29, HDGFL3, U2SURP, NHP2, SP100, CTRC, ENO2, SREK1, RIC8A, TCOF1, ALYREF, SUSD2, FMOD, HSP90AB1, MSI2, NFIC, MRPL27, HKDC1, ECE1, OLFML3, STRN4, MCM7, GPC6, SPTLC1, CPD, HTATSF1, SMARCD2, REG3G, UGDH, PDIA2, RPN1, GNAQ, PPP1R14B, RPS15, SNTB1, CTH, HS1BP3, LACTB, UBTF, ERP27, STAT1, MTHFD1L, HNRNPAB, RPL29, MOCS3, CLPTM1L, DHCR7, HACL1, ALG1, PRAF2, SPINT2, HTATIP2, SNRPF, PAPOLA, SNX17, MRPL4, KHSRP, ITIH1, INS, CRAT, IGH, CPSF3, PHGDH, SMS, CASP1, GALNT3, TBL1XR1, TOP1, ITGA2B, TAGLN, RDX, XPNPEP1, AGO1, C8G, HSD17B2, FUNDC2, LRP1, BRI3BP, NUP54, CPA3, PGM1, LIG3, GOLM2, PCBD2, CDC5L, AACS, GMFG, AQR, FBLN1, CENPV, BCAS2, PTGES3, PGGT1B, PDK1, FXR1, OPLAH, ZNF638, LARP7, FYTTD1, RPS7, LMAN1, TPST2, THOC2, MRPL17, DHTKD1, LGALS3, DCPS, PYGL, DLGAP4, PFDN1, EXOSC4, SGPL1, EPHX2, UBE3C, CDK9, TBL3, ADH1C, KRT18, C5, NFS1, SUPT6H, COG1, RTN3, SND1, THOC6, DSC1, MCM5, PRCP, LRG1, MCM6, POLR2B, TC2N, GLS, NPM3, SAP18, VIL1, RABEP1, RPL9, RMDN1, NCOA5, P4HA1, ADA, SRSF10, TRAM1, WRNIP1, PPP1R12A, MEP1A, LMCD1, SNW1, NUP43, LSM3, ECHDC3, MANF, NUDT19, GLB1, UBXN6, RBM15, ANKRD28, IDI1, PTPN11, PSMB9, SNRPE, HMGA1, FIP1L1, PPM1B, PMVK, CTPS1, PBDC1, TOR1AIP2, PAK1, SERPINB9, SART3, ACSL3, LMF2, NOP10, COLGALT1, SF3B4, LGALS4, UFL1, CKAP5, SART1, CRTAP, GALNT7, SAMD9, MRPL50, RAB4B, WDR18, PALLD, TBL2, STRN3, SEC23A, GGH, SNAP29, BET1L, ALDOC, H1-0, DPM3, UBE2I, RAB25, SAE1, HIBCH, RPRD2, IGK, ERO1B, LPCAT2, WASL, DBR1, LRRC40, PDGFRB, SIN3A, NXF1, EIF2AK2, CNN2, PCNA, SIDT2, ABRACL, KIF21A, PUF60, MRPS27, TAGLN2, EHHADH, PPP2R5A, MRPS18B, NAP1L1, PRKCD, PREB, NUP88, AEBP1, NCBP2, CLIC1, FKBP11, SH3KBP1, SMCHD1, PAFAH1B3, CNOT9, FDPS, DNAJC3, OGA, PNPT1, PDPR, DPM1, ABCF2, COQ5, NAE1, VTN, ARHGEF2, EPHX1, CDC42BPB, UBQLN2, EPB41, CHTOP, EIF2B5, HSD17B12, SPAG9, SLC30A9, RANBP2, PFKM, NUP133, GMPR2, DDAH1, FBXO22, RPA2, GOLIM4, BCKDK, MCM4, DNM1L, ALDH1L1, MRPS18A, PPP1R8, C1R, NUCB1, CLPP, BDH2, CTRB1, HMOX1, DLG3, KNG1, RALGAPB, TEX10, PYCARD, PCOLCE, RPL35, YARS2, MAP2K1, ITGB2, PRRC2C, CRIP1, STAU1, ARHGEF10L, C4B, RFC4, CELA3B, LTBP2, IFI16, ANXA4, MRPL24, SERPINI1, ABAT, MRRF, DNAJC13, RBM12B, SAFB, ERH, SMARCA4, NASP, FLII, PLXDC2, SPARC, PLOD1, C8B, ARPC1B, H6PD, CNOT2, SLC39A14, RPL23A, C1QA, SNX4, AGMAT, MCFD2, CROCC, SCRIB, IDUA, MRPL11, FBLN5, KSR1, LXN, HCLS1, ICAM1, HOGA1, SERPINA4, ASNS, RPS10, CAV2, SEPHS2, CYP51A1, SLC25A12, CTSB, DCAF7, UBA5, PFN2, TP53BP1, TRAP1, PANK4, FERMT3, NISCH, NSUN2, YARS1, TRIM28, SERPINA3, RBKS, MYO5C, CPB1, CFB, ATOX1, SLC25A20, GCLM, POLR2H, RNASET2, DIAPH2, DDX21, UBL4A, HNRNPH1, STXBP1, CD14, SMARCE1, HK1, DDX23, FASTKD4, SLC3A2, CRELD2, IQGAP2, SRSF1, PTPN1, MRPS14, TWF1, STX12, TFRC, GALE, PM20D2, CP, NUDCD1, APOO, DMD, CLPS, LMF1, TMEM97, ACSM3, HSPA12A, FAM91A1, GNA13, GCAT, TMT1B, APOE, PRPF40A, MOV10, LTBP4, KDM1A, UFM1, NUP98, ACSF2, THY1, MACF1, AGA, MAGED2, AAAS, ITIH2, GCA, WDR5, EBP, LTBP1, SRPRA, TOMM20, TMEM192, PSPH, SSR3, TIGAR, WDR13, DCUN1D1, RBM17, RAD23A, LSM8, CMPK2, TMT1A, CZIB, CTSC, KLK1, GTF2B, HSPBP1, SUPV3L1, NAPG, TWF2, SPRYD4, HSPA4L, RPL34, LAS1L, UFSP2, LSP1, DDX46, SNRPC, ACOT7, PSAT1, OS9, CORO1A, SLK, PRPS2, ARFGAP3, MAVS, S100A10, RPS20, MKRN2, FXR2, CFI, CAV1, NMD3, SLC33A1, PAICS, PIGT, TBCD, FUCA1, MAN1A1, PPP4C, ABCD3, DBN1, SNX27, MAN2B2, SAFB2, COPG2, SLC12A7, BCAT2, AGT, COG7, CACYBP, F12, ANTXR1, SFN, RBBP9, ADNP, SMAD3, AS3MT, RNMT, MAN2B1, LGALS3BP, SLC43A1, AFG2B, MACROH2A2, VPS26B, WDFY1, NPC2, LRPAP1, GSDMD, SYTL1, TJP2, NUP85, ARIH1, GATM, LGMN, PBXIP1, MIF, MRPL9, MAT1A, PLBD1, MRPL23, TPP1, MAPK13, ASPH, GPX7, PDLIM2, FKBP5, FLAD1, PRSS3, RALY, RAB35, SPTBN2, MANBA, NOP2, GMDS, NDUFAF2, HYOU1, OGFR, ALDH5A1, MRPS26, CPSF2, EPB41L3, EEF1A2, TARS2, MCM2, FMR1, MRPL13, GUSB, MRPS34, XRN2, PLAA, SF3B6, HNRNPDL, SPCS1, AIP, PEX11B, DTX3L, ATP9A, ATAD1, NAGA, RANGAP1, TRMT10C, OXSM, ABCB7, NMNAT3, MDK, MRPS7, PUS7, COG5, SEH1L, NCLN, HNRNPK, RPE, PRPF3, SLC16A10, TPMT, SH3GLB1, MGMT, CSTF2T, DRAP1, MACROD1, TSFM, MLF2, RAVER1, OGT, BAG1, PLEKHA5, C1QB, SARDH, NSDHL, MAPK14, SUMO1, FKBP4, GSTZ1, SEL1L, CPPED1, PUS1, PRPF6

Column: 41698_2024_708_MOESM3_ESM.xlsx-S2c-Supplementary_Data_2c_Differential_expression_analysis_result_with_statistical_significance_between_PBL_and_benign_pancreatic_tissue
Genes (1305): NEK7, RPS12, HM13, TGFB1I1, UBXN7, TMED9, PLA2G1B, COTL1, ALG2, LSM1, H1-10, DKK4, RPS4Y1, CFAP20, LRP1, TRMT6, MOV10, LGALS3BP, EPHX2, CPVL, SF3B3, APOBEC3B, SOD3, MRPL13, CPA1, CTRB2, WDR18, SARDH, AKR1C1, PDCD4, G6PD, NSUN2, NUP43, PSMB9, MYH10, EXOSC4, PAF1, THY1, VDAC3, STX7, SGSH, CDH13, ERP27, UTRN, HINT2, MPI, RAVER1, DDI2, CYP20A1, NUP98, MMUT, RUSF1, CAD, BCKDK, APOO, PQBP1, CPSF2, WDR77, SNX17, PPP1R14B, C9, RFC2, EGFR, CTRB1, VPS28, PUS1, C4BPA, ARID3A, CRABP2, FREM2, ARMC1, RPS20, CENPV, COX4I1, NOTUM, ITGAV, GOSR1, RPA1, CASP6, GALNT2, LDHD, HOGA1, GSTT1, AMY2B, CSTF3, CACYBP, TBL2, PRPF6, SIAE, CELA3B, ELOB, CDK4, DHX30, KHDRBS1, NCDN, ARHGEF1, CRAT, MRPL23, ANPEP, SNRPA1, CSTF2T, THBS2, SNRPE, ASPH, MRPL21, RBM22, TAF15, NFIC, APPL2, NPC2, SF3B6, DPF2, SSB, HSPA13, EIF2B1, TIA1, ECH1, U2SURP, IRF2BP1, ANP32E, GALE, PFKM, CPA3, RNF213, RCN2, HYI, RBMX, DDX42, SEC24A, UBA2, CPA2, A2M, NSUN7, NECAP2, ADSS2, SYK, STRN4, PACSIN2, SSR3, DBT, PRPF40A, TST, THOC3, ARFGEF2, MTHFD1L, TMPO, PRSS3, MRPL34, YWHAZ, PLAA, TIMP1, PRPF3, HK1, CHD4, CHDH, MTMR12, GSK3B, APEX1, SYTL1, IGFBP2, PCK2, DDAH1, MRPL38, GCAT, AMACR, SMARCC2, HSPBP1, PDS5A, RCN3, PLBD2, MCM4, GSDMD, PAPSS2, SLC2A1, TM9SF4, P4HA1, UBA5, ZFR, UFC1, SCRN2, GOLIM4, NONO, CTPS1, ACSF2, SDHA, AKR7A3, SELENOM, KIF2A, AARS1, MMS19, FUS, COL1A2, DLD, ATOX1, SORBS2, MCCC1, PON2, IFI30, MRPS30, FAM107B, TPT1, OCRL, MRPL27, TOMM20, SNRPD1, RBM12B, NHLRC3, SYCN, DPAGT1, DCD, PC, EIF2S2, ACADS, TMEM87A, BCAS2, HNRNPA0, ACSL5, STX12, MAGED2, CLYBL, GLRX5, SKIC3, SLC35B2, CLU, NCOA5, GNPNAT1, KRT18, TRMT1L, NUP54, DDRGK1, PLVAP, ZAP70, SYNE1, DMD, H3C15, RPL22L1, GOLGA5, GCG, COBLL1, FLAD1, MAT1A, PLXDC2, FYTTD1, BID, EPPK1, PSMB10, SEH1L, FBP1, RBBP4, ITPA, SPCS2, CTSZ, RPL3L, TRAP1, NUCB1, BPGM, TMT1A, PNLIP, GTF2F1, CLDN3, TIGAR, GRB2, PDXDC1, MPG, STMN1, RBM17, FIP1L1, PSIP1, RPL29, CD63, ARIH1, GPNMB, LAMA2, TIMM8A, BHLHA15, IGF2BP3, TRMT5, P4HB, ADD3, TBC1D24, DCTPP1, VARS1, BAZ1B, CA12, LSM8, PLGRKT, EDC4, PLBD1, SPTB, SNRPF, RAD21, OSTF1, RAB25, GMPPB, TTC1, TMT1B, TMED1, PES1, TCERG1, GMPPA, ITPR2, SMC3, HMGA1, TSR1, SEC24D, FERMT3, LMF1, SRP19, COPB1, AGO1, SSR4, RPN1, P3H1, CNRIP1, DHRS1, RPLP1, ELP3, SNRPD3, CAV1, PEA15, GOLGB1, CPB1, MACROD1, VASP, PIGS, HUWE1, PNKP, HDLBP, DYNLT1, ARFGAP3, SMS, C7, DNAJC3, MCCC2, EFEMP1, DPM3, CREB1, RABEP1, SRSF1, MGAT2, CALD1, JPT1, AGPAT1, TRMT10C, GCLC, SPARC, TM9SF2, SH3GLB1, MACF1, LRRC59, GIPC2, COX5A, DTD1, FBLIM1, ALDH1L1, SLC30A9, ATXN10, LSM3, GPC3, CALML5, AHNAK2, HEXA, TAPBP, LPCAT2, USP47, LGALS4, CBX3, IFITM3, MLF2, PBDC1, CKAP5, NDUFB7, SLC25A22, SLC25A20, S100A6, ANXA4, EEF2, MKRN2, PABPN1, RPS15, METTL1, FLII, RPRD1B, TSC22D4, SERPINA3, GTF3C5, PPP1R8, CNPY4, GPC6, RAP1GDS1, DIAPH2, COPA, CCDC90B, NT5DC2, FKBP11, ACO2, UBR5, MCM6, AACS, RMDN1, PCNA, NLN, YARS1, MCM7, DHX38, PPIG, TOP2B, CTSS, ALG5, ALDH6A1, IGFBP7, PDLIM2, HDDC3, CLASP1, RNASET2, H6PD, SMCHD1, CUZD1, F2, QRICH1, CPPED1, PCOLCE, GTF3C2, CCAR2, EPB41L1, SPTBN2, AS3MT, SNW1, EIF2AK2, TSN, MRPS7, MANBA, SERPIND1, SRPRA, MCM2, HNRNPC, GATD3, HNRNPAB, PIN1, SRM, TP53BP1, CDC73, PPP1R1B, SDCBP, RRBP1, PTBP1, PGLYRP2, NUBPL, NUP107, MRPS34, RALY, ALG9, MYO5C, CHID1, NUDT9, ZYX, MRPL58, TRIP12, TIAL1, TERF2IP, UBQLN4, LRRC40, CYB561, TGFBI, MEST, HMGCS2, PRRC1, CLPS, SERPINF2, BCAT2, CPNE1, QNG1, HTATSF1, CZIB, PGAM5, MCMBP, PGM3, ZCCHC3, GPX2, ITGA2, TOR1AIP2, FMR1, ABAT, PPM1H, FASTKD4, STAT1, SNRPA, HSPH1, DDOST, DPYSL2, CHCHD6, SMARCD2, EIF2B5, MSH2, MUC1, WDR13, PRCP, RNMT, MCM5, MCAT, PAK1, RRM1, PRRC2C, CARMIL1, ATG4B, CAMK2D, PODXL, FMOD, TFRC, SAP18, POLR1C, GGH, EMC1, SAFB, DYNLL2, GCDH, AHCYL1, SNRPB2, CLPTM1L, PRPF31, EEF1B2, TOP1, SLC16A1, MRPS11, SLC16A10, PREB, AEBP1, MME, MRPS14, PRPF39, STX6, ZC3H15, FBXO2, TBCB, ACOT7, STRA6, DCUN1D1, GCLM, FSCN1, SRP68, TMX4, HDAC1, CAPS, VPS33A, GIPC1, COG5, ILF2, PSAT1, LAS1L, ALG1, GOLM2, TRIM28, CST1, RBBP9, MDK, ARPC5L, PTGES3, PTPN6, IQGAP2, SLC38A5, DDX23, PRPS2, IMPA2, ITGB2, PDIA2, SEC16A, SMPDL3B, GUSB, TFCP2, TXNRD2, DERL3, SRRT, FBLN5, COPG2, AGMAT, CDKN2AIP, FDPS, SNAPIN, CDC5L, RBM25, TCEA3, ACAD9, RPN2, SLC39A7, CPA5, RAE1, UBAP2L, UFSP2, COL3A1, DYNLT3, SPR, NNMT, ACSS3, SRRM1, VWF, THOC2, MIA3, CBX1, PUF60, PHYHIPL, BKGD, TATDN1, CDK9, GCA, RTN3, ANK3, NUP133, PYCARD, NES, PNO1, CNOT9, TPD52, H3C1, PUS7, CP, ALDOC, NAP1L1, GDAP1, HSPA12A, PGM5, SMARCA5, ACADSB, EEF1G, COPB2, MRPS2, CADM1, SGPL1, ELMOD2, CTH, OXR1, SFPQ, PHIP, DSC1, EPM2AIP1, NAA50, TMEM41B, KCTD14, HSD17B12, ATPAF1, SFN, RPL5, PLD3, CFB, SON, AUH, C8B, RAN, CPSF6, GPHN, POLR2C, EPRS1, SAE1, MRPL4, MCFD2, ZNF638, ACADL, ITGAM, ETFDH, POLR2E, IPO9, CTSC, SMARCE1, PPM1G, GSTM1, PPA2, AQR, SLC43A1, EXOSC2, FYCO1, LGALSL, SEC61A1, DNASE2, PRKCA, ALDH5A1, CRELD2, TPP1, EHD4, SCARB2, ZMPSTE24, TARS1, MYO1C, PTRH2, GATAD2B, PRG2, NASP, RCC1, SF3B4, NELFB, MSI2, PCCA, TJP2, ECE1, PLCB3, CHMP1A, RBM15, HADH, SPTLC1, RAB31, ERO1B, MRRF, PDLIM7, C8A, MAP2K4, NARS2, UBE2I, ASNS, CEL, CIAPIN1, AHNAK, ITIH2, PSPC1, SEL1L, CGGBP1, RCC2, MMP14, IGF2, MRPL37, CTSB, PLOD1, SUCLA2, DUSP23, LYZ, INF2, FKBP5, TBL1XR1, TRRAP, MRPS10, MGMT, LMAN1, REG3G, PEX11B, PMVK, HSDL1, RAD23A, ALDH1L2, KIAA1217, STARD10, RFC5, RBP4, ADNP, XPO5, GPKOW, OSBP, ARHGDIB, NFS1, PPP2R5A, CPSF7, LAMTOR3, CYP27A1, ARPC1B, NDUFB1, CYP7B1, ZC3HAV1L, DNAJC13, PTK7, RARRES2, DIMT1, SUMO1, MAN2A1, DHTKD1, SLC3A2, MOGS, PROS1, SNRPD2, MFN2, F13A1, ACSM3, DSG2, PRKDC, ELAC2, AP1M2, DDX21, CARM1, APOE, TPST2, ABHD10, LHPP, ANP32A, S100A16, HCFC1, FXR2, FEN1, CSTF1, HAT1, XPNPEP1, RBM42, FBN1, THYN1, ARFGEF1, CANX, CLPP, LSR, FASN, TECR, DFFA, TMEM97, HS2ST1, SMARCC1, LTBP4, RPRD2, ADH1C, SRP54, MRPL48, GFM1, MRPL9, REEP5, CAVIN1, SSR1, TMED6, SDHB, LTBP1, NXF1, ENPP3, DAD1, DCPH1, DOCK1, SEC63, GEMIN5, DTYMK, NAGA, KLK1, NCLN, HKDC1, CHORDC1, PPIF, WTAP, NDUFV2, CTBP2, KPNA3, HNRNPH1, PFDN1, LSM2, PLG, AOC3, REG1B, GMDS, NAE1, TSTD1, DCPS, FBXO22, COXFA4, GSTZ1, CYGB, AQP1, CPSF3, EIF5, TRIM25, HDAC2, IGF2BP2, WDR12, STAU1, IVD, PFN1, MANF, PPP1R12A, BAG2, SEPTIN9, NUP160, MNDA, TOMM40, SREK1, MGST2, ATE1, TP53I3, TMEM214, RAB27A, TUBB, TK2, ALDH1B1, MFAP2, SERPINH1, RPL32, PTPRC, LMF2, RAB8A, SART1, HSD17B2, GBP1, AOX1, ABRACL, ITPR3, COX5B, ESYT2, PTGFRN, RBBP7, RFC4, HGD, NAA25, ACYP2, PRAF2, LBR, PDIA5, DIABLO, SNTB1, ATAD1, EIF2B2, SUCLG1, UFL1, TMED5, CMA1, UQCC2, VWA8, SEC23B, SWAP70, FUCA1, GLS, SLC25A4, FAHD2A, FOCAD, CMBL, LSP1, DRAP1, HCLS1, TCIRG1, SPCS1, MRPS27, LMAN2, PFN2, RING1, MAPK14, AHSA1, ATP9A, PRP4K, GPX1, NHP2, DUT, CCDC47, RAB4B, CYC1, GBA1, SPCS3, PELP1, WBP11, TCOF1, UQCR10, MYLK, RPA2, IL4I1, ARMCX3, AIP, SH3PXD2B, SERPINB9, ALYREF, CCDC50, ENPP1, SPINK1, PCCB, SRSF10, SSRP1, VTN, INS, ANXA3, RALGAPB, TTC9C, SYNGR2, SND1, GOSR2, TSLIG3C, EXOSC5, RAB11FIP1, BUD31, HDHD3, PFAS, ARL3, POLR2A, PBXIP1, UBE3A, SCFD1, RBM14, KAT7, STXBP1, HSDL2, NUP85, MFAP1, CFTR, CPT1A, LMO7, SURF1, RIC8A, SMAD3, VPS37B, SLC1A4, PRSS56, FNDC3A, SLC1A5, HMGCL, LARP7, ERH, MRPL17, PRTN3, CFI, PNLIPRP2, COLGALT1, FLYWCH2, APP, EIF2B3, PDIA6, THOC6, PIN4, GFUS, ITGA2B, GPX7, SMAD4, HNRNPK, CEMIP2, REEP6, GNA13, RAB3D, BCKDHB, AHSG, SAFB2, SCLY, NQO2, DICER1, GET3, SDHC, NUDT21, CDK5RAP3, FUNDC2, NOMO1, ARPC5, EXOSC6, ME1, HNRNPDL, SCOC, ECM1, CROCC, SURF4, PDHX, GLB1, MCEE, GMPS, C8G, CDC42BPB, SNX12, ALG11, TAGLN, SNRPC, SNAP29, HEXB, PHGDH, DNM1L, PSAP, CYP51A1, ADPGK, S100A10, PTER, THOP1, MRC2, ACBD3, QTRT2, WASL, HMGA2, PAICS, TIPRL, COL12A1, TMEM126A, MRPL11, TRAM1, SART3, LTBP2, SLC33A1, UPF2, HADHA, BGN, CORO1A, DLGAP4, COX7A2, NFYC, POFUT2, TMC4, WDFY1, PIGT, GNB4, CNOT1, ARHGEF10L, GADD45GIP1, TBXAS1, GGACT, LSM7, TRAPPC4, DNAJB11, LIG3, MAN2B1, CD14, PTPN11, PPP4C, QTRT1, H1-5, HIBCH, PLRG1, DSG1, DPM1, FKBP2, SET, YARS2, OGFR, PYGL, C1QB, MYCBP, C4B, CARS1, MTARC2, CLIP2, ECHDC3, MRPL15, HYOU1, MEMO1, HID1, SFXN3, RPA3, DCTD, CUL1, NCBP1, TSG101, DDX17, MTA2, NEDD8-MDP1, UAP1, TRAPPC3, SERPINF1, IGK, CHTOP, GTF2I, SLC39A14, CAPN6, AGT, TBCA, LPCAT3, GOLPH3L, M6PR, NIT1, PGRMC1, HMGB2, CRTAP, NDUFA7, APOC1, MAOB, KIF21A, SEC61G, SEPTIN10, UFM1, LGMN, ENAH, SCPEP1, DPP4, IGF2BP1, SCAMP2, HMOX1, GPT2, XRCC1, DHX36, TNPO3, BRCC3, WRNIP1, POLR2B, MRPS26, SCGN, UBTF, CUL4A, ATP2A3, BCAT1, PAIP1, SUPT16H, PRRC2A, GALC, PRKCD, OAS3, FN3K, CPOX, PPP4R2, CLIC1, LGALS2, OGT, CSTF2, NUP35, CPE, DCAF7, HDGFL3, RAB11B, SEC23A, PABPC4, CPSF1, VWA1, SRSF9, CDK2, WNK2, ARHGEF2, ALAD, PFKP, ENO2, SMARCA4, RHOT2, OS9, HRG, WDR5, CYB5A, SUPT6H, C1orf116, PGM1, DPYSL3, FUBP1, DEPTOR, PBRM1, PMM2, NOP2, SRPRB, ITIH1, TSFM, CCDC12, PXDN, TWF2, CPT2, OVCA2, PNLIPRP1, GABPA, DBN1, ISG15, TUBB3, EXOSC3, NUP88, ACAT1, HAGH, SFXN2, NSDHL, C1QC, NPM3, FAM162A, NDUFAF4, SEC61B, BCL2L13, FXR1, CLINT1, OGA, ZNF326, ABCF2, CRIP2, NSF, WARS1, HEXIM1, SLK, KHSRP, FKBP9, ALDH18A1, CD276, GOLGA3, OPTN, COMTD1, USP39, SIDT2, TWF1, TEX10, EMILIN1, MIF, KDM1A, FABP4, PDE6D, SERPINI2, SRSF7, XRN2, TARS2, DDX46, LRPAP1, H2BC1, CASP14, ELAVL1, EPX, ADAM9, UGDH, SIN3A, MRPS6, BCAP31, TAGLN2, KNG1, QKI, PAFAH1B3, AIFM1, MCU, TAX1BP3, SNX27, ABCE1, MSI1, CTSH, COPS7B, NDUFB6, PLEK, NUDCD1, UNC119B, PDLIM3, GFPT1, PLOD2, COPZ1, CHAMP1, ENY2, CTRC, PALLD, FH, TMEM167A, ASAH1, PAPOLA, IDI1, GATM, CNOT2, IGF2R, EPHX1
